Paper: PMC6510886
Source: Rummagene, which extracts columns of genes from supplementary tables. Genes are given as human symbols even where the study used another organism, and not in the table's order.

Column: 10456_2018_9642_MOESM5_ESM.xlsx-Intersection-Unnamed_2
Caption: Supplementary material 5 (XLSX 3980 KB)
Genes (2076): CLMP, KIAA1755, WNT2, GPR132, PROCR, GSN, PGC, DOK4, MGAT4A, MASP1, NYNRIN, MMP25, SPN, FRMD4A, CTSK, IL33, ANXA6, TLL1, PRAM1, ITGA9, GPR183, RFTN1, TSLP, SLCO2A1, MYL4, CHST7, CERKL, ADAMTS4, JAML, ARHGAP25, PLCG2, AGER, IGFBP6, GRAP2, DPYSL2, RGCC, CCDC170, SELPLG, ARHGEF17, CACNA2D2, SPNS3, C1QTNF2, GRM2, HOXD8, STAB1, RUBCNL, FAM229B, TSPAN7, MAP7D3, CDH23, GLIS3, RCN3, ST14, MPRIP, DOCK6, JAM2, FGR, TMEM92, CTSG, EFNB2, FGD1, PRTFDC1, CCR1, LRRC32, HEPH, MAML3, KLC1, SYT11, TAX1BP3, ADAM33, SLC49A3, LASP1, RASA4, SPI1, LMCD1, SLC16A12, GRB10, LY96, EXOC3L2, FMOD, NOX4, TBX5, PLXDC1, PZP, FECH, TANGO2, GJA1, RASGRF2, FAM110D, JAG1, COL21A1, S1PR4, CGNL1, ABI3BP, LSP1, P2RX1, CSF2RB, APLN, CDH17, TMEM200A, KERA, GALNT5, MRC1, NRROS, GDF3, SRGN, RPRM, PTGIS, MGAT1, TPST1, FXYD6, ARRB2, LTBP1, VIP, CYYR1, UNC5A, CD53, FERMT2, KCNE3, TRIM63, TNFSF13, DCHS1, RNASET2, BTK, IGF1, CDC42EP5, CD28, FBXL7, ATP1B2, BTBD3, CYP4X1, SGCE, LILRA6, SHANK3, GLCE, SH3BGRL, RCSD1, RBP5, PLEKHO1, STAT5A, MYO1B, CLDN18, SOX17, CD300A, TNFRSF8, S100A12, SH2B3, PRR5L, RNF146, ACSL4, CBX2, LILRA2, CD300E, CXCR5, NID1, B3GNT8, VSIG4, DOK5, FZD7, INHBB, PPIC, ADAM19, PIM1, S100A6, NID2, NFATC4, UCP2, GRK2, FSCN1, CX3CR1, BNC1, CALD1, MEF2D, HSPG2, GPR85, RUNDC3B, APOBR, KCTD12, ADCY7, MPZL2, GIMAP7, TM4SF18, MYH9, SDC2, INPP5D, QKI, SLC24A4, EXOC3L1, ZNF467, NPR2, CUBN, EBF3, SRPX2, CILP, GPR174, MARVELD1, ANK2, EPHB4, PDE4C, RASGRP3, MMP10, FFAR3, CLEC9A, CD8A, GEM, PTGER3, SUSD2, PGM5, GDPD5, CETP, FCGR2A, SLC12A4, CPZ, CD1D, CALHM2, FGL2, A4GALT, SYNPO, GBGT1, PLA2G5, ACTG2, PLVAP, EVI2A, PLPPR4, SNX20, GPRIN3, IGDCC4, ADA, GSTM5, FES, HTRA1, LAMB2, SLC7A7, TCEAL5, IGFBP4, POMGNT2, LILRB3, LOXL2, ZNF792, WFIKKN2, ADAMTSL1, SSC5D, PTAFR, PRRT1, AQP1, ZC3H10, HSPB7, SFTPD, PRNP, FAM114A2, GPR21, HSD17B6, RIN3, PRG4, GAS6, FGL1, HID1, EFEMP1, ZNF25, ZNF853, FOXL2NB, LYVE1, SELENON, SOCS3, TYROBP, CASKIN2, TUB, GJA5, ETS1, SLC43A2, TCF21, GP9, MPP1, FOLR2, ZNF671, CCDC8, C3AR1, RIPOR3, EVC2, LMO4, ITGAM, P2RY13, CMTM3, SLA, SEMA5B, ATP6V1G2, ANKRD50, PDCD1LG2, GRAP, CACNA1C, LRRC8A, KCTD17, GSTA4, HEY2, CD68, ITPKB, MNDA, TPCN1, ACKR2, PRSS35, PALMD, TCEAL1, TERF2IP, CTSB, ATP8B2, PRF1, SLCO2B1, KCNS2, MAP4K1, MMP1, CAMK1, GPR68, S100A4, NXPH3, CD86, CASQ2, ADCY5, AGTR1, SLC24A3, CAV2, GALNT15, ELMO1, TCN2, CRYBB1, PTGDS, TXLNB, MAPK11, KIF26B, MS4A6A, CYSLTR1, MLKL, FAM167B, CDC42EP3, SYK, TRPM4, TMX3, CHL1, XCR1, SMG6, RHOF, RCAN2, RGS19, ANKRD44, KCNIP3, CAVIN1, RUSC2, JAM3, HYAL2, SRSF12, KANK2, PIM2, TIMP3, ZNF185, CA4, COL1A2, RBP7, MEF2C, CYTH4, CRABP2, UNC5B, DPEP2, SULF1, PPP1R13B, NAP1L3, MS4A7, CBLN1, FGFR1, RFLNB, MYL9, GNG11, VCAM1, ADAMTS3, CD40, MON1A, FLI1, BFSP1, CD300LB, ACE, PLEKHA4, SSPN, CNTN4, NDN, HDC, CLEC7A, HEYL, GLI1, CLEC11A, PCED1B, CTSF, COL8A1, MYLIP, OSTM1, IL2RG, CCN2, BEND5, RASSF4, HSPB2, STAT4, CARD10, BNC2, ACTB, EPN2, PPP1R14A, LGALS1, CARD9, PBXIP1, PHLDB1, CASP10, P2RY14, CHRDL2, REM1, CERS3, CD247, NTRK3, ZYX, ROBO1, GMIP, NECTIN2, MCTP1, SOX7, GPR146, AFAP1L2, SOX18, ZBTB16, LRRC2, CMIP, HSPA12A, KIT, SPRY1, SFRP1, THBS4, DYNLT5, MMRN2, PXDN, FMO1, DBNDD2, FCER1G, FOXQ1, CPQ, PRELP, PURG, EMILIN2, S1PR1, GUCY1A2, PLSCR4, LAMA2, GPR35, MATN2, STARD8, PTH1R, IQSEC1, DNASE1L3, SAMD11, ATL1, SLC16A4, SIL1, CYP2S1, CLEC10A, EVI2B, JAK3, GLI2, MAF, TMEM184B, MAMDC2, MDGA1, PHF19, ALDH1A3, PVRIG, SOBP, TGFB1I1, SPARCL1, DRP2, EDNRA, PTGDR, NME8, SLC39A8, PPT1, TM6SF1, CAV1, HTRA3, GDF11, ATOH8, EDN3, DRAM1, SIPA1L2, PDE4B, ARHGAP23, CHST10, TMEM37, XPNPEP2, ICAM3, GATA4, GHR, EHD4, PRND, LY9, MFSD2A, SYT15, IL21R, C7, COL5A1, PCSK5, RCBTB2, CREM, CYBA, PTK2B, CASS4, GUCY1A1, GRIK3, FAM13C, TNRC6C, SSTR2, GPR55, NOTCH1, OTUD7A, GPNMB, POU6F1, TMEM200C, FBN2, HOXB13, JDP2, TCF15, LAIR1, EPHA3, LMO2, ANTXR2, CTLA4, ILK, DMGDH, CLEC2B, ADRA2A, MAL, UCHL1, CALCRL, SLAMF8, PTPA, VWA5A, COL1A1, RHOG, TNFSF14, RIMBP3, KCNAB2, TRPV2, ENPP2, HNMT, PDPN, EGFL7, PADI4, CERS1, BOC, PRICKLE1, FXYD1, TRIL, C1QC, OTOA, RECK, GFOD2, ZNF423, NLGN2, MAGEA12, CMKLR1, CMTM5, GIPC3, TNFRSF13B, IRF8, IFI27L2, ITIH3, BICC1, ARHGDIB, CDIP1, LGALS9C, BDKRB1, PLA2G4C, MERTK, GPIHBP1, C5AR1, MAP3K7CL, ADAMTS12, ZNF521, DHH, SGCG, SULF2, VIPR2, PDLIM1, SNAI1, LAMB1, ATP6V1B2, GJC1, TPSD1, AP1S2, ATP10A, IFI16, GIMAP1, CCDC181, LILRA1, ALPK2, CD300C, TMEM176B, TTC7B, ELK3, NUAK1, PHF24, FAM110B, TMOD2, TGFBR3, HSPA12B, ECM2, CRHBP, SLC17A7, NGF, FBXO10, AQP4, COXFA4L2, FAXDC2, LSAMP, WDR86, FAT4, ITGA7, IL6, COL5A2, OLFML1, PLXNA2, CD37, MCF2L, CAVIN2, PIK3C2B, DLC1, GRID1, RASGRP2, INPP5A, RTL3, DOCK11, CELF2, STING1, MEOX1, NRP1, SHE, TGM2, FKBP7, RHOQ, PTPN21, GLIS2, SYNDIG1, CYBB, DOCK4, SH3PXD2B, PODXL, C1QTNF6, ANKRD6, CCR5, VDR, DTX1, CLEC14A, KCNN3, LRRN4, BGN, PRAC1, MAN1C1, MPO, FLVCR2, NTNG2, CD40LG, ZNF491, MITF, GGTLC1, CSDC2, SPINK8, TMEM255A, BMP6, TIPE3, TCEAL7, PDE1A, SDC3, CMA1, CCM2L, TBX15, VAV1, GLDN, SMTNL2, WIPF1, MOCS1, MAP1B, LRRC55, NHSL2, CD200, ARHGAP4, VASH1, TNFRSF1B, F2R, SH3BP5, GNAI2, PIEZO2, NRIP2, TMEM233, AXL, SIRPB2, SLC47A1, ARAP3, LRRC4B, ELF4, FSTL1, THBS1, PTGIR, GPC3, RERGL, BHMT2, CAMKK1, CDH5, FILIP1L, TMEM51, NBEAL2, SLIT3, ARHGEF6, CTNNB1, ANO1, CD14, IFFO1, KLHL22, PKD1L1, BCHE, PAPSS2, IGFBP7, FPR1, TGFB3, ALDH1L2, CD99L2, VIPR1, LBH, SIGLEC7, ENG, TPPP3, SFTPA1, RNASE1, ADAMTS17, NLRP1, GLIPR2, F13A1, FREM1, SLC29A3, DPYSL3, NIBAN1, CAPN6, TDRD10, FAM162B, ZNF582, CD300LG, HSD11B1, ZNF583, TGFBI, HIGD1B, PBX3, UTRN, C2, GIP, CLIP3, CTSC, MYH10, KCNJ8, SGIP1, PAIP2, NOTCH3, SAMD14, GIMAP8, LTBP3, DLX4, TMEM150B, TMCC2, S100A16, PALM, LHFPL2, TBX4, DERL3, ADAMTS2, MROH2B, ITGA8, DOCK2, ROBO4, LZTS1, NAALADL1, DLG2, SEMA3G, ANO2, SLC8B1, MYO5A, SH3RF3, GUCY1B1, SFRP2, ADAMTS10, IL16, ENTPD1, NR5A2, KIAA1586, IL34, HCLS1, CREB3L1, SLC5A9, HCK, RAB34, ANTXR1, SPART, BTNL9, ADORA2A, SLC1A7, CLIC5, CPXM1, SLC46A2, MYOCD, STK32B, DLG4, LRRN4CL, CALHM5, NLRC4, CLSTN2, GRK3, CTSO, PDLIM2, AOAH, FHL1, RASAL3, ITGAX, PIK3R3, MRC2, CCDC141, TACR1, NES, ZCCHC18, TTYH3, CD180, COBLL1, PRPH2, JAKMIP2, PSTPIP1, HLX, CNN1, PCDHGA12, CCL18, ITPRIP, OAF, DENND5A, DCLK3, EDARADD, PLEKHM2, PRKACA, FMO2, N4BP3, FMNL3, MXRA8, LRRK2, APOD, CCL4, TMEM26, CRIP2, RBMY1A1, CSRNP1, TRIM61, PIK3R6, FCN1, HACD4, FOXF1, SAMSN1, EMCN, RBMS2, APBB1, KLRK1, FCRL6, CHRDL1, ADH1B, ELN, PABPC5, GPR153, CORO2B, PRCP, HGF, NKAPL, ARMC9, NACAD, TBC1D1, GFRA2, TANC1, LYL1, DOK3, SIGLEC5, LPCAT4, LILRA4, NCK2, RHOBTB1, STOM, KLRB1, RASL12, ZNF280A, BASP1, NFAM1, PSAP, SEC14L1, TMEM88, FEZ1, PODN, ESAM, FGD2, LTC4S, PI16, HOXD9, ABCA6, TES, SGCD, KLK8, CARD6, CAVIN3, PCBP3, COL6A3, ZNF469, MYCT1, FRMD8, KIF26A, PLEKHA2, GINS4, PLEKHO2, MEIS3, NHERF2, ZEB1, FERMT3, S1PR5, MMD, GNGT2, FGF2, EDNRB, SFRP4, NCF4, BIN2, NFATC1, MAPK10, MAGEH1, ZNF362, HSPB6, CYP1B1, NPR1, FOXF2, EPB41L3, KCNN2, SAMD3, BATF3, NEURL1B, ITPRIPL2, LIME1, SRR, PRRX1, TOR4A, ARMCX1, MGP, DOK2, FGD5, SMOC2, EID3, ZEB2, GPR4, TIMP1, PROSER2, RSPO3, RGS5, MROH8, DCSTAMP, CPVL, PAPLN, ANKH, R3HDML, HMCN1, TUBB6, ASGR2, HVCN1, MVB12B, KIAA1210, PEAR1, ADCY4, CD248, CCDC102B, KLF9, PIK3R5, CLEC3B, CSPG4, ST6GALNAC4, MYLK2, HEY1, MYH13, EPAS1, TPSB2, CRISPLD2, RNF180, PLPP7, ANGPTL1, CCL14, PTPRC, TOX2, TNS1, ADH1C, KCTD11, RUNX1T1, RABGAP1, CCL2, MOB3A, COL16A1, FAM43B, PLPP1, GPX3, LCP2, OR51E2, SECISBP2L, LHX8, LRRC3, CD6, NUAK2, LINGO1, DACT1, SPRED2, EHD3, PEA15, PDLIM3, LRRC17, RASSF5, MAGEL2, CDO1, CARD8, CACNA1H, ECEL1, SIPA1, RFX8, VWA1, GPR3, DES, UACA, LAMC1, LOX, KIAA1614, TBXAS1, MFSD1, AEBP1, INKA1, ZHX3, SLC11A1, GNA14, ARHGEF25, CDH19, DUSP6, VEGFD, NCF1, COPZ2, C3, RAC2, ACSS3, GPX8, SLC15A3, TRPC4, TESPA1, GJD3, UBASH3A, CCDC69, ARID5A, MS4A4A, CSF1R, FOXP3, SMIM3, RAB37, NLRP3, GLIPR1, PNMA8B, FBLIM1, ST8SIA4, OIT3, MCAM, GASK1A, SCARF1, ARHGAP15, LRRC8C, IRF5, CYP2U1, NRARP, TTC7A, CHRD, S100B, STK10, TNS2, CABP1, SLC35B4, KCTD15, PDE1B, FCHSD2, GRK5, EBF2, ADAMTS8, FOXL1, TIE1, CEP112, LAMB4, EID1, SYNE1, CD93, GPBAR1, LILRA5, APOL4, ARRB1, AHCYL2, FAM78A, ARHGAP31, ATP2A3, MYO1C, COL14A1, VGLL3, ACKR5, TSPAN18, REV3L, ADGRD1, F2RL3, HIC1, HECTD2, OLFML3, SPNS2, FZD1, KLRG1, MTMR11, SVEP1, FHL5, RAB3IL1, NRSN2, ERVFRD-1, CES1, GM2A, KLHDC8A, CFP, DNM3, HRC, STX11, MFAP2, HLA-DPA1, TLR7, SNX3, SASH3, GIMAP5, TTC28, F11, NT5E, IL1R1, SFXN3, GFRA1, CXCR6, EMP2, C1QTNF7, CYGB, OGN, ITGA11, LTBP4, ITGB2, CD59, LPAR4, COL11A1, EHD1, CHPF, NRP2, PDCL, CNN3, CLDN5, AFAP1L1, CD27, MS4A14, APBB1IP, PIP4K2A, PPP1R18, MEDAG, WBP1L, PLCB2, POSTN, AVPR2, GNB4, TNFSF12, PRDM1, ADAMTSL3, LILRB5, CD33, TRPC6, CRTAP, LIMS2, LUM, HAVCR2, CDH6, LIN7A, LIX1L, COL6A6, IL3RA, SAMHD1, MAPRE2, CTHRC1, LILRB1, ZNF804A, LMO3, HS3ST3A1, CD163L1, PTPRM, LY86, CPT1C, IL10, PEAK1, ZNF385D, ISLR, FNDC1, ITLN2, SH2D2A, SLFN11, ELAC1, TBC1D2B, CR1, LRFN5, ADGRL4, SPON1, SMAD7, DLL4, ZBP1, GNG2, FAM43A, RNF166, PALD1, HYAL1, BLMH, TK2, IL32, VIM, KCNA5, LAYN, KIAA0930, TP53I11, ZBTB46, GKN2, LST1, MATK, SOD3, ACRBP, NR1H3, GMFG, C1QTNF1, ITGB3, DOCK8, PLEK, ADAM12, CSF3R, NUDT11, OMD, PHACTR1, ABCB4, COLEC11, RHOJ, C1S, ART4, F10, BDKRB2, PTPN6, LHX6, SIGLEC14, HGSNAT, LGI3, PDGFRB, CLEC4A, TINAGL1, COL3A1, RASGRP4, RAI2, TNS3, WSCD1, DIO3, NAV3, GASK1B, OR51E1, RAPGEF2, RBMS3, SPOCD1, PKNOX2, GCK, CYRIA, TMEM204, CHST3, WASF1, FAP, MPEG1, SNAI3, ZNF135, KIF17, ELFN1, HLA-DRB1, MMP28, RNASE6, A2M, HTR2A, PREX2, MICAL1, WDR81, ACTA2, TRANK1, SIRPB1, TMEM170B, GPD1, JPH2, ITGB1BP2, SULT1E1, AMPH, RAB31, CSF1, GPR65, SETBP1, VENTX, DUSP7, GARRE1, ABCA8, TVP23A, PCDH12, CEBPE, ZCCHC24, ARHGAP6, COL5A3, C1QTNF9, IRAG1, DAB2, ID4, SH3BP1, MFNG, LRRC70, FLT3LG, IL18RAP, CYTH3, ARSI, MXRA7, CDC42EP2, ZBTB47, ABCG4, JAKMIP1, ST3GAL3, SMO, POPDC2, PECAM1, CAMK1G, EFEMP2, AZI2, PDE2A, JUP, RGL1, PTPRB, PKD2, MYOZ3, RAMP3, WFDC1, COL18A1, PRICKLE2, WNK4, MUSTN1, C1R, PLCL2, ITIH5, RNF175, ABCG2, RRAGD, MUCL3, CCIN, FPR3, SYDE1, FLNA, ANPEP, CYS1, ITM2A, NLRP12, CCN5, F2RL2, ASPN, SCN1B, EVL, COL8A2, TCF4, FMNL1, CXCL12, PLS3, GCG, PPM1M, GATA6, TCF7L1, ADRA1B, LATS2, ACTN4, NRM, PALM2AKAP2, LRRN2, HLA-DMB, NEXN, CCDC80, FKBP1A, CLEC4G, SHROOM4, CD84, MECOM, IL7R, SERPINF1, GIMAP4, ABCB1, FZD2, PDE7B, GXYLT2, ROR1, HEG1, ACAN, DYSF, DKK3, OSR2, SMAD6, TBXA2R, SMIM10, MYOM1, BCAM, UBASH3B, NKD2, MSC, NDST1, ZNF667, ADGRA2, GLT8D2, PGF, TMC7, OSCAR, ABL1, JCAD, CCN4, SRL, RPS6KA2, P4HA3, ULK2, IGFLR1, ST3GAL2, GPR34, IQSEC3, SPARC, MN1, DMRT3, PPM1F, RGS16, MEOX2, CDKN2B, ATP8B1, LAMA4, VSTM4, TMIE, PMP22, COL4A1, SLC38A5, GYPC, CCL23, DOCK9, GPR162, PLAC9, PYGM, CERK, SLC26A11, RSPO1, BEST1, LILRB2, SLC9A9, EXTL3, DLX3, RS1, PDGFD, GIT2, DOK1, GALNT16, MARCKSL1, BMP4, KCNK6, LOC728392, ABCA3, CD5, SLC38A11, ID3, ADGRF5, TNNT3, ARSB, STIM2, RND2, EMP1, TNFRSF4, G0S2, IFI27, CD4, CALM1, PDGFB, MARCO, LHFPL6, NCKAP1L, EBF1, SNED1, QSOX1, NRK, GGT5, MYL3, NOVA2, CCRL2, ADA2, NPL, IL10RA, ADD2, VEGFC, ST6GALNAC6, SNAI2, ALOX5, RASA3, THEMIS2, TDO2, THSD7B, OLFML2B, CERCAM, CDC50B, TAL1, RGS3, CD302, LGALS9, KCNMB1, PTPRCAP, PWWP3B, SYNE3, C1QTNF9B, CEP68, RNASE2, TNFAIP2, PTPRG, CHSY3, ISL1, CSAG1, SOCS2, DZIP1, ST3GAL1, ABCA9, FBN1, PPP3CB, PLBD1, ERG, RAB3C, LOXHD1, SKI, FHOD1, SNRK, NOS3, GABRD, GAB2, GPR176, PLXND1, THY1, P2RY6, CPA3, BCL3, HHIPL1, MS4A2, TWIST2, OAZ2, GALNT13, FBLN2, TSPAN4, S1PR3, SIGLEC1, GADD45B, FAM163A, FOXL2, CHST13, ICAM2, ZFP82, SUPT20HL2, DNAJC18, TBX2, HSD17B14, EMP3, BCL2, NDNF, HECW2, GIMAP6, TMEM158, ARHGEF40, ISCU, SCARA5, TNNT1, PIK3CG, CDA, LOXL1, C1QB, GJC2, EPB41L2, LTBP2, LMOD1, EML1, GIPC2, AKNA, RENBP, PRKCH, COL13A1, KCNA3, ARHGEF15, GAS7, SPRY4, DDR2, ASPA, EFCC1, MAGEE1, ZDHHC15, TAMALIN, KCNK17, BMX, CHST1, CLIC2, LAT2, MFRP, AGPAT4, PTGER2, CD300LF, NEGR1, JAZF1, PDGFRA, CNPY4, ASB9, CD209, MAP1LC3C, LGALS2, NAGK, MAP3K3, SMPD1, SMTN, USHBP1, FBLN1, SIGLEC9, ACKR1, PCOLCE, SCARF2, CCL11, SLC6A1, MOXD1, IRAK3, WWC2, CCDC85A, RCVRN, LRRC25, NUMBL, CYTL1, GFPT2, TAGLN, GAB3, CORO1C, ENOX1, OLFML2A, RNF130, RHOBTB2, CH25H, ARHGAP27, PRKD2, SELP, MYO1F, PLK3, ABHD17A, MYO1D, ADAMTS5, CRIP1, FAM107A, AOC3, HIP1, ITGAL, NECAP2, HCST, CCR4, SERPING1, FCGRT, KRT222, MTUS1, PTEN, NKG7, PGBD1, PRKCB, TSHZ3, PTPN5, PRDM6, FCGR2C, TPSAB1, LRP1, SFTPC, C5AR2, NAP1L5, RXFP1, RILPL2, ARHGAP30, TNFAIP1, EMILIN1, PAFAH1B1, ITGB7, PRKD3, SORCS2, STAC3, AP1B1, AVPR1A, FLT1, AKR1B1, DAAM2, CAPN11, RAMP2, SPHK1, DNM1, NCF2, APOLD1, NOTCH4, FAM171B, KLF2, MMP11, CD34, ST6GALNAC3, CXCR3, ITGA1, STX2, EFNB1, ADAMTS7, HABP4, SCN4B, DKK2, SH2D3C, MAP3K4, RASD2, YPEL4, RASSF2, KSR1, PKN3, NTRK1, AGTR2, FAM9B, SLC43A3, SLC1A4, RIPK3, AIF1, FCN3, SLC44A2, NSMCE3, TMEM106A, VOPP1, TXNDC15, PDLIM7, COL15A1, PLCL1, RAMP1, PTCRA, FSTL3, ALOX5AP, TECTA, WAS, FBLN5, NFASC, LGI4, CC2D2B, TUBA1A, PKIG, ANGPT2, EXT1, CLEC1A, FOXD2, RARRES2, WIPI1, IFI30, WDFY4, RELN, ADCY3, PSD4, SMARCD3, FN1, DPT, STAT5B, DCN, BLOC1S6, COLGALT1, FAM124A, HDAC7, PLEKHG1, RAPGEF5, LMTK1, FILIP1, SEMA4A, SLC16A14, PHYHIP, DEF6, KRT12, FLT4, PCDH9, ATG4C, FXYD5, HLA-DPB1, CRACDL, CD3E, AOX1, RASIP1, ARHGEF2, PRX, ACP5, FZD4, HAND2, MMP2, TNMD, SLC16A2, CTIF, MMP16, CEMIP2, FAIM2, ARAP1, THSD1, MMP23B, ABI3, GBP2, CD163, SEMA3F, PCDH17, SCN4A, ADAMTS9, THBS2, TBC1D9, IQGAP2, MSN, TRIM43, MICAL2, SMARCA2, ARHGAP22, PRKG1, STARD13, CDH11, TMEM255B, ZNF366, TMEM200B, KRTAP10-1, ANGPTL2, VLDLR, RELL1, CCN1, COL6A2, ADAP2, CSGALNACT1, C1QA, PARVG, TMEM47, ATP1A2, P2RY8, BHLHE22, CORO1A, PTGER4, COX4I2, OPRL1, TMEM176A, INKA2, TRPC1, SEMA6B, PRSS23, DENND2B, LAPTM5, GGTA1, INSR, CCDC3, NINJ2, FAM124B, SLCO3A1, ZNF287, CFI, APLNR, PTP4A3, PRRX2, RNF122, LDB2, CCL21, FGF18, SCUBE1, TTYH2, SCARA3, CST7, COL24A1, LARGE1, COX7A1, LGI2, KIFC3, FCGR2B, GPSM3, COL6A1, LYN, MAPK3, JAG2, KCNE4, BMP1, SH3TC1, IRX4, BEX4, SEMA4C, MRAS, ABCC9, EHD2, TNS4, CDH13, KCNIP1, IL15RA, MB21D2, RFTN2, CHN1, TEK, PCDH18, ABCA10, SLCO1C1, ITGA4, CSF2RA, FAM20A, MFGE8, LPAR1, PDGFRL, PAMR1, WASF3, PPP3CC, ORAI2, TLR4, GFOD1, TMEM119, RAPGEF4, NCALD, TGFB1, WNT9B, MMP14, TNXB, CEACAM21, TIPE2, MAFB, DENND3, PREX1, SRPX, CLU, ALPL, PDK4, SCN7A, ADAMTS1, FGF7, LIPE, MEIS1, TNFSF12-TNFSF13, RGN, DACT3, MILR1, TIPE1, MYO1G, ZIK1, RARG, SCRG1, ADARB1, FABP4, FEZ2, TMEM100, FAM20C, EHBP1L1, LAMC3, TIMP2, MSRB3, SPOCK2, VWF, PRDM8, ACSM5, TSPAN11, SLC34A2, FYN, KDR, RBP1, SPAAR, CD36, GALNT17, TMEM150C, ANKRD35, FNBP1, SPON2, BTG2, ARL11, VASN, ZNF835, LCN6, VCAN, LRP2BP, SH3PXD2A, RTL5, KLHDC8B, CYTIP, NXPE3, ARHGAP45, GRIK5, SOWAHD, COLEC12, MAP3K12, PDE3A, FOXO1, ADPRH, CD320, DENND2A, MANSC1, CTSZ, VAMP5, AGAP2, COL4A2, PRR29, PILRA, CD81, LOXL3, BST1, PRCD, MAP1A, FOXS1, CXCL16, MFAP4, SEC23A, TNFSF8, KCNK3, GJA4, GSDME, REEP2, MMRN1, NOL4L, NNMT, ADCYAP1R1, THSD7A, SMIM43, LCK, CNRIP1, ITGA5, PARVB, SPECC1L, BCL6B, RBMS1, TGFBR2, GNA15, SGCA, SNTG2, COL23A1, EGFLAM, LFNG, FGD3, S1PR2, MAMLD1, RBPMS, WT1, IL25, CLIP2, ATP8B4, SIRPA, EGFL6, CCR2, UGT2B11, SWAP70, DCAF12L2, ADAMTSL2, FAM110A, MMP19, CHST15, APOE, ISM1, GAL3ST4, CPNE5, NLGN3, TMEM132C, FAM180B, ECM1, ITGA10, PLPP3, INMT, GYPE, CFH, NOSTRIN, SASH1, PPP1R16B, PLXNC1, PHETA2, MXRA5, ADAM23, RGS18, KANK3, PCNX1, ADGRE2, MRGPRF, ECSCR, ENPEP, CBLN4, LXN

Column: 10456_2018_Article_9642.nxml--Factor
Caption: the transcriptional coactivator EP300 emerged as a significantly enriched factor bound to CLEC14A (Table **2**)  Statistically significant transcription factors bound to human CLEC14AEZH2KMT2AJARID2NR3C1BRD4EP300MLL-AF4RELAAFF1BCL6IKZF1TRIM28
Genes (8): BCL6, AFF1, EZH2, JARID2, TRIM28, IKZF1, NR3C1, KMT2A
